Paper: PMC9547573 (part 2 of 3)
Source: Rummagene, which extracts columns of genes from supplementary tables. Genes are given as human symbols even where the study used another organism, and not in the table's order.

Column: 41467_2022_33623_MOESM4_ESM.xlsx-Cluster_4-Gene
Caption: The resulting D13 and D13 + 14 pooled replicate libraries resolved 19,956 and 15,85**2**  Supplementary Data 2
Genes (336): ACAT2, ALYREF, ANP32B, ANP32E, ARHGAP11A, ARL6IP1, ASF1B, ASPM, ATAD2, ATAD5, AURKA, AURKB, B2M, BANF1, BIRC5, BRCA1, BUB1, BUB1B, BUB3, C12orf57, C1QL1, CACYBP, CALM2, CASP8AP2, CBX1, CBX3, CBX5, CCDC18, CCDC34, CCNA2, CCNB1, CCNB2, CDC20, CDC6, CDCA2, CDCA3, CDCA4, CDCA7, CDCA8, CDK1, CDK4, CDK5RAP2, CDKN3, CDT1, CENPA, CENPE, CENPF, CENPH, CENPK, CENPM, CENPN, CENPU, CENPV, CENPW, CENPX, CEP55, CHAF1A, CHEK1, CKAP2, CKAP2L, CKAP5, CKS1B, CKS2, CLSPN, CMC2, CNN3, CNTLN, CNTRL, COL1A1, COL1A2, COMMD4, CPAP, CRABP1, CRABP2, CSRP2, CTHRC1, DBF4, DCN, DDX39A, DEK, DEPDC1, DHFR, DIAPH3, DKK1, DLGAP5, DNAJA1, DNAJC9, DNMT1, DSN1, DTL, DTYMK, DUT, E2F1, ECT2, EIF4EBP1, EMP2, EMP3, ERH, ESCO2, EZH2, FABP5, FANCL, FBLN1, FBXO5, FEN1, FIGNL1, FUS, G2E3, GINS2, GLO1, GLRX5, GMNN, GPSM2, GPX8, GTSE1, H1-1, H1-10, H1-3, H2AX, H2AZ1, H2AZ2, H3-3A, H4C3, HACD3, HDGF, HELLS, HJURP, HMGA1, HMGB1, HMGB2, HMGB3, HMGN1, HMGN2, HMGXB4, HMMR, HNRNPA1, HNRNPA2B1, HNRNPA3, HNRNPAB, HNRNPD, HNRNPH3, HNRNPM, HNRNPR, HP1BP3, HPF1, HSP90AA1, HSPA8, IFI44L, IFT25, IGF1, ILF2, ITGAE, ITGB3BP, JPT1, KIF11, KIF14, KIF15, KIF18A, KIF20A, KIF20B, KIF22, KIF23, KIF2C, KIF4A, KIFC1, KNL1, KNSTRN, KPNA2, LBR, LDHA, LGALS1, LIG1, LMNB1, LMNB2, LSM3, LSM4, LSM5, MAB21L1, MAB21L2, MAD2L1, MAD2L2, MAGOHB, MARCKS, MCM10, MCM2, MCM3, MCM4, MCM5, MCM6, MCM7, METRN, MGME1, MIS18A, MIS18BP1, MKI67, MND1, MRPL51, MSH6, MXD3, MYBL2, MZT1, MZT2B, NAP1L1, NASP, NCAPD2, NCAPG, NDC80, NDE1, NEK2, NME1, NME4, NMU, NNAT, NPW, NT5DC2, NUCKS1, NUCLEOLIN, NUDT1, NUF2, NUSAP1, OIP5, ORC6, PCLAF, PCNA, PCOLCE, PCP4, PHF19, PHGDH, PIF1, PIMREG, PLEKHO1, PLK1, POC1A, POLD3, PPIH, PRC1, PRKDC, PRRX1, PRRX2, PSIP1, PSMC3, PSMC3IP, PSME2, PSRC1, PTGES3, PTMA, PTMS, PTN, PTTG1, PTX3, RAC3, RACGAP1, RAD21, RAD51AP1, RAN, RANBP1, RBBP7, RBMX, RFC2, RFC3, RFC4, RHEB, RMI2, RPA2, RPA3, RPL21, RPL39L, RPLP0, RPS20, RRM1, RRM2, SACK1D, SAE1, SAP30, SEPTIN7, SET, SFPQ, SGO1, SGO2, SIVA1, SKA2, SLBP, SMC2, SMC3, SMC4, SNRNP25, SNRNP40, SNRPB, SNRPD1, SNRPE, SNRPG, SPC24, SPC25, SPDL1, SRSF10, SRSF2, SRSF3, SRSF7, STMN1, SUPT16H, TACC3, TCEAL7, TK1, TMEM106C, TMEM160, TMEM97, TMPO, TMSB15A, TOP2A, TPM2, TPM4, TPX2, TRA2B, TRIM59, TROAP, TTK, TUBA1A, TUBA1B, TUBA1C, TUBB, TUBB4B, TUBB6, TWIST1, TYMS, UBE2C, UBE2S, UBE2T, UHRF1, UQCC2, USP1, VRK1, WDR76, XRCC2, ZNF714, ZNF738, ZWINT

Column: 41467_2022_33623_MOESM4_ESM.xlsx-Cluster_5-Gene
Caption: The resulting D13 and D13 + 14 pooled replicate libraries resolved 19,956 and 15,85**2**  Supplementary Data 2
Genes (152): ADAMTS6, AOPEP, BOC, C1QL1, CA10, CADM1, CAPN6, CCND2, CD83, CDC42EP5, CDH11, CIRBP, CKAP4, CNMD, CNN3, COL11A1, COL12A1, COL1A1, COL1A2, COL2A1, COL8A1, COL8A2, COL9A1, COL9A2, COL9A3, CPE, CRTAP, CTHRC1, DLK1, EBF3, EBPL, ECRG4, EEF1A1, EEF1B2, EEF1D, EIF3H, ELN, EMILIN1, FGFR1, FN1, FOXC1, FOXP1, FRZB, FZD2, GAS1, GAS2, GLI3, GPM6B, GRID2, HMCN1, HNRNPA1, IFI44L, IGFBP5, IL11RA, ISLR, ITM2A, KAT6B, KCNMA1, LGALS1, LHFPL6, MAB21L1, MAB21L2, MARCKS, MDFI, MEOX2, MEST, MEX3B, MFAP4, MGP, MIA, NACA, NDRG2, NEFL, NEFM, NETO2, NFIB, NNAT, NOP53, NPM1, NPW, NPY, NRXN1, OGN, PCDH7, PCOLCE, PDGFRA, PDZRN4, PEG10, PLAC9, PMP22, POMC, PPIC, PRELP, PRG4, PRR16, PTN, PTX3, RFLNA, RGCC, RGS2, RND3, RNF175, RPL10, RPL10A, RPL11, RPL13, RPL13A, RPL15, RPL18A, RPL19, RPL21, RPL22, RPL27A, RPL30, RPL32, RPL34, RPL37, RPL6, RPLP0, RPLP1, RPS11, RPS12, RPS13, RPS16, RPS19, RPS23, RPS24, RPS27A, RPS3A, RPS4X, RPS8, RPSA, RUNX1T1, SCG5, SCRG1, SCX, SELENOM, SERTAD4, SETBP1, SFRP2, SLC8A1, SOX5, SOX6, SOX9, SRGAP1, TNFAIP8, TNMD, TPBG, TPR, TRPS1, TSPO, ZFHX4

Column: 41467_2022_33623_MOESM4_ESM.xlsx-Cluster_6-Gene
Caption: The resulting D13 and D13 + 14 pooled replicate libraries resolved 19,956 and 15,85**2**  Supplementary Data 2
Genes (204): ACTG1, AKAP12, AMD1, ANGPT1, ANXA2, B2M, BASP1, BMP5, C11orf96, C12orf57, C1orf54, CALD1, CALM2, CAPN6, CCDC141, CCL2, CCND1, CD81, CDC42EP5, CDK6, CEP126, CIRBP, CITED1, COL1A1, COL1A2, COL21A1, COL3A1, COL5A2, COL6A2, COL6A3, COX6C, CPE, CRABP1, CRABP2, CREB5, CTBP2, CTHRC1, CTSC, CTSK, CXCL12, CXCL14, DCX, DKK2, DOK6, DUSP4, EBF1, EDNRA, EFEMP1, EMILIN1, EPB41L2, ETV1, FAM110B, FBLN1, FIBIN, FSTL1, FUT8, FXYD6, GABRA2, GJA1, GLT8D2, GPC3, GSN, HAND2, HGF, HMGA2, HNRNPA1, HOXA10, HOXA11, ID1, ID2, ID3, IFI27L2, IFITM2, IFITM3, IGF1, IGFBP3, IGFBP4, IL11RA, IQGAP2, ISL1, ITGA4, KCTD12, KRT17, LDB2, LGALS1, LIMS1, LITAF, LMO4, LRRC17, LUM, MAB21L2, MAGED2, MAP1B, MAP2, MARCKS, MARCKSL1, MDFI, MDK, MEIS1, MEIS3, MEST, MFAP2, MFAP4, MGP, MLLT11, MMP2, MRPS6, NEFM, NELL2, NFIA, NFIB, NKAIN4, NNAT, NOVA1, NPM1, NPY1R, NREP, NRP2, NTRK2, NUPR1, OLFM2, OLFML3, OPRK1, OSR2, PBX3, PCDH10, PCDH18, PCP4, PDE1A, PDE5A, PDGFRA, PDZRN3, PDZRN4, PFN2, PKIG, PLAC9, PLEKHO1, PLK2, PLPPR3, POSTN, PPP3CA, PRICKLE1, PRKG1, PRRX1, PRRX2, PRSS12, PRXL2A, PTGR3, PTN, PTX3, RBFOX2, RBP1, RGS10, RHOU, RND3, RNF175, RPS20, SELENOP, SEMA3A, SESN3, SESTD1, SFRP1, SH3BGRL3, SHOX2, SIM2, SIX1, SLC26A7, SLC5A3, SLIT3, SOCS1, SOX11, SPARCL1, SPRY1, SPTBN1, STMN1, SULF1, SYNPO2, TBX2, TBX3, TCF4, TGFB2, THBS4, TMEM100, TMTC1, TOX3, TPM4, TSC22D1, TSHZ1, TSHZ2, TSPO, TTC3, TTN, TUBA1A, TUBB2B, TWIST2, UBE2E3, VCAN, VIM, WLS, ZEB2, ZIC2, ZNF385D, ZNF428, ZNF503

Column: 41467_2022_33623_MOESM4_ESM.xlsx-Cluster_7-Gene
Caption: The resulting D13 and D13 + 14 pooled replicate libraries resolved 19,956 and 15,85**2**  Supplementary Data 2
Genes (150): ALCAM, AP1S2, AUTS2, BASP1, BCL11A, BOC, CCND2, CD83, CDH11, CIRBP, COL11A1, COL14A1, COL1A1, COL1A2, COL3A1, COL5A2, CRABP1, CRABP2, DIPK2A, EBF1, EBF3, EBPL, EEF1B2, EEF1D, EIF3E, EIF3F, EIF3H, ELN, EMILIN1, EPB41L2, EPHA4, FABP5, FAM181B, FBLN1, FBN2, FGFR1, FLRT2, FOXP1, FOXP2, FZD2, GALNTL6, GAS1, GAS2, GDF10, GLI3, GLT8D2, GRID2, HNRNPA1, IFI44L, IGFBP2, IGFBP4, IL11RA, ITM2A, KAT6B, KCTD12, LGALS1, LHFPL6, LHX9, LTBP1, MAB21L1, MAB21L2, MARCKS, MDFIC, MEX3B, MFAP2, MGP, MGST1, MLLT3, MPDZ, NACA, NBL1, NEFL, NEFM, NEXN, NFIB, NFIX, NNAT, NOP53, NPM1, NPW, NPY, NRXN1, PBX3, PCDH8, PRR16, PRRX1, PRRX2, PRSS23, PTN, PTX3, RAP2B, RERG, RGCC, RND3, RNF175, RPL10A, RPL11, RPL13, RPL13A, RPL14, RPL15, RPL18A, RPL19, RPL21, RPL22, RPL23, RPL23A, RPL24, RPL27A, RPL30, RPL32, RPL34, RPL37, RPL39, RPL4, RPL6, RPL7, RPLP0, RPLP1, RPS11, RPS12, RPS13, RPS15, RPS16, RPS19, RPS20, RPS24, RPS25, RPS27, RPS27A, RPS3A, RPS8, RPS9, RPSA, RSL1D1, RUNX1T1, SCG5, SCRG1, SCX, SERTAD4, SMOC2, SULF2, TNFAIP8, TOX3, TPM2, TRPS1, TSPO, TWIST1, ZFP64, ZIC2

Column: 41467_2022_33623_MOESM4_ESM.xlsx-Cluster_8-Gene
Caption: The resulting D13 and D13 + 14 pooled replicate libraries resolved 19,956 and 15,85**2**  Supplementary Data 2
Genes (439): ACAA2, ACOT13, ADAMTS1, AGPAT2, AIG1, AK4, AKR1C3, ALDOA, ALKBH7, AMN, ANAPC16, ANKRD37, ANXA4, AP1M2, APLP2, APOE, ARF1, ARHGAP18, ARHGAP29, ARHGDIG, ARID3A, ARL1, ARLN, ARPC3, ASAH1, ASPH, ATP1B1, ATP5IF1, ATP5MC2, ATP6V1F, ATRAID, BCAM, BHLHE40, BIN1, BKGD, BMP2, BMP4, BNIP3, BNIP3L, BRI3, BSG, BTG2, C12orf75, C12orf76, C19orf33, C1QTNF12, C1orf210, CALM3, CAMK2N1, CARHSP1, CCDC198, CCNB1IP1, CCNG1, CD151, CD164, CD24, CD46, CD63, CD68, CD9, CDHR5, CDKN1C, CEBPD, CFAP36, CHCHD10, CHPT1, CIDEB, CISD1, CITED2, CKB, CLDN3, CLDN4, CLDN6, CLDN7, CLEC18A, CLEC18B, CLEC18C, CLIC1, CLU, COBLL1, COL18A1, COMT, COX17, COX20, COX5B, COX7A2L, COX7C, COXFA4L2, CRACR2B, CREG1, CRELD1, CRYAB, CRYL1, CSTB, CTDSPL, CTXN1, CUBN, CXADR, CXXC5, CYB5A, CYB5R3, CYBA, CYP27A1, CYS1, CYSTM1, DAB2, DARS1, DBI, DCDC2, DCPH1, DDIT4, DDT, DIPK1B, DMTN, DPCD, DPP4, DPPA4, DPY30, DSC2, DSG2, DSP, DUSP9, DYNC2LI1, EBP, ECHS1, ECI1, EFNA1, EGFL7, EGR1, EIF1, EIF1B, EIF4A2, ELF3, ELSPBP1, EMID1, EMX2, ENO1, ENO2, ENPP3, ENTPD2, EPCAM, EPS8L2, ERBB3, ERBB4, ERICH1, ERO1A, ERP29, EZR, F10, FAM120AOS, FAM131C, FAM162A, FBRSL1, FBXO17, FGFR3, FGFR4, FJX1, FLRT3, FMO1, FNBP1L, FOS, FTH1, FTL, FXYD1, FXYD2, GAL3ST1, GALM, GALNT14, GAPDH, GCA, GCHFR, GIPC2, GLYATL1, GNG11, GPI, GPR146, GPRC5C, GPX4, GRB7, GSTP1, HES1, HES4, HGD, HIGD2A, HILPDA, HINT1, HIP1R, HMGCL, HNF1B, HOMER3, HOOK1, HOOK2, HOXB7, HOXD1, HPN, HSBP1L1, HSPD1, ID4, IER2, IER3IP1, IER5L, IGFBP2, IGFBP7, IMPA2, INSIG2, IRX3, IRX5, ITM2B, JAG1, JAGN1, JUN, JUNB, JUND, JUP, KCNJ15, KDELR1, KGD4, KIF12, KLF6, KRT18, KRT19, KRT8, LAMA1, LAMB1, LAMTOR5, LAPTM4B, LDHA, LDHB, LETMD1, LGALS2, LGI4, LGMN, LHX1, LLGL2, LMO4, LRPAP1, LRRC19, LSR, LTAP1, M6PR, MAP7, MARVELD3, MDH1, MET, METTL26, METTL9, MGAT4B, MGLL, MGST3, MIF, MINDY2, MITF, MMP24OS, MNS1, MPC2, MRPL17, MRPL32, MSMO1, MSRB1, MT-ND6, MXI1, MXRA7, MYO6, NDRG1, NDUFA1, NDUFA5, NDUFB5, NDUFC1, NEU1, NHERF1, NOP10, NPC2, NR2F6, NXPH4, OCEL1, OCIAD2, ODAD3, ODC1, ORAI3, OTUD1, P4HA1, PALM, PARD6B, PAWR, PAX8, PCBD1, PCBP1, PDGFA, PDLIM1, PDZK1, PERP, PFKFB4, PFKL, PFKP, PGAM1, PGK1, PHPT1, PHYHIPL, PKM, PKN1, PLEKHA1, PLIN2, PLLP, PLOD2, PLP2, PMM1, PNCK, PNP, PNRC1, PODXL2, POFUT4, POLR1D, POU3F3, PPDPF, PPFIBP1, PPP1R14C, PPP1R16A, PPP1R1A, PRDX4, PRKAB1, PRR13, PRSS8, PTGDS, PTGR1, PTTG1IP, QPRT, RAB25, RASSF7, RBM47, RBPMS, RDH10, RETREG2, RHOA, RHOB, RIDA, RIT1, RNASET2, RNF181, RNF5, RNF7, RPAIN, RPL36, RPL41, RPS7, RTN3, RTN4, S100A1, S100A10, S100A14, S100A16, SAT1, SDC4, SERPINE2, SESTD1, SETD3, SF3B6, SH3YL1, SINHCAF, SKAP2, SLC16A3, SLC27A2, SLC2A1, SLC37A4, SLC39A1, SLC39A4, SLC3A1, SLC44A4, SLC6A13, SLC6A8, SLC75A1, SMIM1, SMIM24, SMS, SNCA, SNX7, SPINT1, SPINT2, SPP1, STARD10, STX3, STXBP2, SYAP1, SYPL1, TBCA, TCEA3, TCIM, TECR, TINAG, TKT, TMBIM6, TMCC1, TMEM134, TMEM141, TMEM150A, TMEM176A, TMEM176B, TMEM256, TMEM258, TMEM92, TNFSF10, TOMM20, TPD52L1, TPI1, TRAPPC6A, TSC22D3, TSPAN12, TSPAN33, TSPAN4, TSTD1, TUBB2B, TUBB4B, TXN, TXNDC17, TXNIP, UBL5, UGCG, UGT2B7, UGT8, UNCX, UQCR10, UQCRH, VAMP3, VAMP8, VAT1, VDAC1, VDAC2, VEGFA, VEGFB, VIL1, VKORC1, WBP2, WDR54, XBP1, YBX3, YPEL2, YWHAH, ZDHHC4, ZFP36, ZNF770

Column: 41467_2022_33623_MOESM4_ESM.xlsx-Cluster_9-Gene
Caption: The resulting D13 and D13 + 14 pooled replicate libraries resolved 19,956 and 15,85**2**  Supplementary Data 2
Genes (580): ABHD11, ABHD12, ABHD17C, ABRACL, ACADVL, ACP3, ACSL4, ACSM3, ACTR3, ACYP1, ADGRF1, ADGRG1, ADI1, AFDN, AGPAT2, AHCYL1, AIF1L, AK3, AKAP9, AKIRIN1, ALKAL2, AMIGO2, ANK3, ANP32E, ANXA11, AP1M2, APLP2, APMAP, ARHGAP24, ARHGAP29, ARHGEF28, ARID3A, ARL1, ARPC3, ARPC5, ARRDC3, ARSD, ATP1A1, ATP1B1, ATP1B3, ATP5F1B, ATP5F1C, ATP5MC1, ATP5MK, ATP6AP1, ATP6AP2, ATP6V0A4, ATP6V0B, ATP6V0D1, ATP6V0E1, ATP6V0E2, ATP6V1A, ATP6V1G1, ATRAID, B3GNT2, B4GALT1, BCAM, BCL7A, BICC1, BLNK, BMP3, BSG, CA12, CA4, CACNB4, CAMK2N1, CAPG, CAPN1, CAPS, CAPZA2, CASR, CCDC160, CCNDBP1, CD151, CD24, CD2AP, CD46, CD47, CD9, CDC34, CDC42, CDC42SE1, CDH1, CDH16, CDH3, CDK2AP2, CEBPA, CEBPD, CGN, CHCHD5, CIAO2B, CIAPIN1, CIB1, CISD1, CITED2, CKB, CLCN5, CLCNKB, CLDN10, CLDN16, CLDN19, CLDN23, CLDN3, CLDN4, CLDN6, CLDN7, CLIC1, CMTM6, CNDP2, COA3, COA5, COBLL1, COL18A1, COL6A1, COMT, COQ9, COX11, COX17, COX20, COX5A, COX5B, COX6A1, COX6B1, COX7B, COXFA4, CPM, CPNE8, CPS1, CRACR2B, CRYL1, CST3, CTDSPL, CTSL, CTXN1, CXADR, CXXC5, CYB5A, CYBA, CYCS, CYS1, CYSTM1, DAPK1, DARS1, DAZAP2, DBI, DCDC2, DDAH2, DDR1, DEFB1, DEPTOR, DMKN, DNAJA2, DNER, DPM3, DPP4, DPY30, DSC2, DSP, DSTN, DUSP9, DYNC2LI1, DYNLRB1, ECHDC2, ECI1, EEF1E1, EGFL7, EIF5, ELF1, ELF3, EMC10, EMC6, EMX2, ENSA, EPB41L5, EPCAM, EPN1, EPS8L1, ERBB4, ERICH1, ERP29, ESRRG, EVA1B, EZR, FGF9, FIS1, FKBP2, FKBP4, FMC1, FREM2, FXYD2, FXYD3, FXYD6, GABARAPL2, GAL3ST1, GBE1, GCA, GCC2, GCGR, GDF11, GHITM, GIPC1, GLB1, GLRX, GNAI1, GNG11, GOLM1, GOT1, GPRC5C, GRB14, GRN, GSKIP, GSTM3, GTF2H5, HADHB, HDAC1, HEBP2, HES1, HIBADH, HIGD1A, HINT2, HIPK2, HLA-DMB, HNF1B, HOOK1, HOXA3, HOXA7, HOXA9, HOXB2, HOXB3, HOXB6, HOXB7, HOXB8, HOXB9, HOXC4, HOXD1, HOXD11, HOXD3, HOXD8, HOXD9, HPN, HPRT1, HSP90AA1, ID4, IDH2, IER2, IER3, IER3IP1, IER5L, IFT57, IGFBP7, IMPA2, IQGAP1, IRF2BPL, IRX1, IRX2, IRX3, ITGA2, ITGB6, ITM2B, ITM2C, ITPRID2, IVNS1ABP, JTB, JUN, JUP, KCNJ1, KCNJ16, KCTD1, KGD4, KIAA1217, KIF12, KIF21A, KLF5, KLHL13, KRAS, KRT18, KRT19, KRT8, LAMA1, LAP3, LAPTM4B, LDAF1, LDHB, LGR4, LLGL2, LMAN2, LMBRD1, LNX1, LRATD1, LRPAP1, LRRK2, LSR, LTAP1, LYPLA1, LYPLAL1, MAD2L2, MAGEF1, MAL, MAL2, MAP9, MAPK10, MAPKAPK3, MARCKSL1, MARVELD2, MBD2, MCRIP2, MECOM, METRNL, METTL9, MFHAS1, MGAT4B, MGLL, MGST3, MICOS10, MICOS13, MIEN1, MINDY2, MITF, MLF1, MMP24OS, MOCS2, MPC1, MPC2, MRPL33, MRPL34, MRPL36, MRPS6, MST1, MT-ATP6, MT-CO1, MT-CO2, MT-CO3, MT-CYB, MT-ND3, MT-ND4, MT-ND4L, MT-ND5, MTSS1, MTURN, MTX2, MUC1, MYEF2, MYL12A, MYL12B, MYL6, MYO6, NAPA, NARS1, NAT14, NBDY, NCOA7, NDFIP1, NDUFA1, NDUFA2, NDUFA3, NDUFA5, NDUFA8, NDUFB2, NDUFB3, NDUFB4, NDUFB5, NDUFB9, NDUFC2, NDUFS6, NDUFS7, NDUFV2, NECTIN2, NFKBIA, NHSL3, NICOL1, NIPSNAP2, NOP10, NPC2, NR0B1, NR2F6, NUDT4, OCLN, ODAD3, ORAI2, P4HTM, PAPSS2, PARD6B, PATZ1, PAWR, PAX2, PAX8, PBDC1, PCBD1, PCSK1N, PDHB, PERP, PGAP6, PHACTR1, PHGDH, PIGH, PIM3, PKP4, PLAGL1, PLCB1, PLD3, PLEKHA5, PLEKHB2, PLP2, PNKD, PNP, PNPLA2, PODXL2, POLR2L, PON2, POU3F3, PPCS, PPDPF, PPP1CA, PPP1CB, PPP1R1A, PRCP, PRDX3, PRKAB1, PRR15L, PRRG2, PRSS35, PRSS8, PSAP, PTGR1, PTH1R, PTPN13, PTPRF, PTS, PTTG1IP, RAB25, RAB3IP, RABAC1, RASSF7, RBBP8, RBM47, RDH10, RDH11, REEP5, REXO2, RGL3, RHBDD2, RHOA, RHOB, RNF13, ROGDI, RPAIN, RPN2, RRAGD, RTN3, RTN4, S100A11, S100A13, S100A14, S100A16, S100A4, S100A6, SAT1, SBDS, SCIN, SCNN1A, SCP2, SCTR, SDC4, SDHAF3, SDHD, SEC11C, SEC23B, SELENOT, SEPHS2, SERTAD3, SFT2D1, SH3GLB2, SH3YL1, SINHCAF, SKAP2, SLC12A1, SLC25A39, SLC25A4, SLC29A1, SLC35F2, SLC38A1, SLC3A2, SLC44A2, SLC44A3, SLC4A4, SLC6A13, SMDT1, SMIM14, SMTNL2, SNCA, SNCG, SNRPN, SPINT1, SPINT2, SPSB3, SRI, STAP2, STARD10, STMP1, SUCLG1, SYAP1, SYNGR2, SYPL1, TACSTD2, TADA3, TAX1BP1, TBCB, TCIM, TCTA, TEX264, TFAP2B, TFCP2L1, TIMM17B, TLCD1, TM7SF2, TMBIM4, TMBIM6, TMEM123, TMEM125, TMEM167A, TMEM179B, TMEM205, TMEM213, TMEM37, TMEM38B, TMEM50A, TMEM59, TMEM72, TMEM9B, TMPRSS4, TNFRSF12A, TOM1L1, TPD52, TPM1, TPST1, TRAF4, TRAPPC1, TRAPPC6A, TRIM8, TSC22D2, TSG101, TSPAN12, TSPAN15, TSPAN33, TSTD1, TUBA1C, TUBA4A, TUBB2B, TUFM, TUSC3, TXNDC12, TXNIP, UBAC2, UBL5, UCHL1, UGT2B7, UGT8, UNC50, UNCX, UPP1, UQCR10, UQCR11, UQCRC1, UQCRFS1, VAMP2, VAMP8, VAV3, VDAC1, VPS25, VWA1, WFDC2, WNT7B, YWHAB, YWHAZ, ZDHHC12, ZDHHC14, ZFYVE21, ZMAT3, ZNF44, ZNF467

Column: 41467_2022_33623_MOESM4_ESM.xlsx-Cluster_10-Gene
Caption: The resulting D13 and D13 + 14 pooled replicate libraries resolved 19,956 and 15,85**2**  Supplementary Data 2
Genes (401): ACAT2, ALYREF, ANAPC11, ANLN, ANP32B, ANP32E, ARHGAP11A, ARL6IP1, ASF1B, ASPM, ATAD2, ATAD5, AURKA, AURKB, B2M, BANF1, BARD1, BAZ1B, BCL2L12, BIRC5, BLM, BRCA1, BRCA2, BRIP1, BUB1, BUB1B, BUB3, C1QL1, C1QTNF2, C21orf58, CALM2, CASP8AP2, CBX1, CBX3, CBX5, CCDC14, CCDC18, CCDC34, CCNA2, CCNB1, CCNB2, CDC20, CDC25C, CDC45, CDC6, CDCA2, CDCA3, CDCA4, CDCA5, CDCA8, CDK1, CDK4, CDK5RAP2, CDKN2D, CDKN3, CDT1, CENPA, CENPE, CENPF, CENPH, CENPK, CENPL, CENPM, CENPN, CENPQ, CENPU, CENPV, CENPW, CENPX, CEP135, CEP152, CEP295, CEP57L1, CEP78, CHAF1A, CHEK1, CKAP2, CKAP2L, CKAP5, CKS1B, CKS2, CLSPN, CMC2, CNTLN, COL1A1, COL1A2, COL9A3, COMMD4, CPAP, CRABP1, CSE1L, CSRP2, CTCF, CTHRC1, DBF4, DDX39A, DEK, DEPDC1, DHFR, DIAPH3, DKK1, DLGAP5, DNAJC9, DNMT1, DSN1, DTL, DTYMK, DUT, DYNC2I2, E2F1, E2F7, E2F8, ECT2, EEF1B2, ELN, EMILIN1, EMP2, EMP3, ERH, ESCO2, EVL, EXOSC8, EXOSC9, EZH2, FABP5, FAM111A, FANCD2, FANCG, FANCI, FANCL, FBLN1, FBXO5, FEN1, FIGNL1, FOXM1, FUS, FXYD6, GAS2, GGH, GINS2, GMNN, GPSM2, GTSE1, H1-1, H1-10, H1-2, H1-3, H1-4, H1-5, H2AC11, H2AC12, H2AC20, H2AX, H2AZ1, H2AZ2, H2BC9, H3-3A, H3C2, H3C8, H4C3, H4C5, HADH, HAUS8, HDGFL3, HELLS, HIRIP3, HJURP, HMGB1, HMGB2, HMGB3, HMGN1, HMGN2, HMGXB4, HMMR, HNRNPA0, HNRNPA2B1, HNRNPA3, HNRNPAB, HNRNPD, HNRNPH3, HNRNPR, HP1BP3, HPF1, HSP90AA1, IDH2, IFT25, ILF2, INCENP, ITGB3BP, JPT1, KIF11, KIF15, KIF18A, KIF20A, KIF20B, KIF22, KIF23, KIF2C, KIF4A, KIFC1, KNL1, KNSTRN, KPNA2, LGALS1, LIG1, LMNB1, LMNB2, LRR1, LSM3, LSM4, LSM5, MAB21L1, MAB21L2, MACROH2A1, MAD2L1, MAD2L2, MAGOHB, MASTL, MCM10, MCM3, MCM4, MCM7, MDFI, MELK, MGME1, MIS18A, MIS18BP1, MKI67, MMS22L, MND1, MRPL51, MXD3, MYBL2, MYH10, MZT1, MZT2B, NAP1L1, NASP, NCAM1, NCAPD2, NCAPG, NCAPG2, NCAPH, NCAPH2, NDC80, NFIB, NFIC, NNAT, NRM, NSD2, NSD3, NSMCE4A, NT5DC2, NUCKS1, NUDT1, NUF2, NUP62, NUSAP1, OIP5, ORC6, PARP2, PAXX, PBK, PCLAF, PCNA, PCOLCE, PCP4, PHF19, PHGDH, PIMREG, PKMYT1, PLEKHO1, PLK1, PMP22, POC1A, POGLUT3, POLD3, PPIH, PRC1, PRIM1, PRKDC, PRR11, PRRX1, PRRX2, PRTFDC1, PSIP1, PSMC3, PSMC3IP, PSRC1, PTGES3, PTMA, PTN, PTTG1, PTX3, PXMP2, RAC3, RACGAP1, RAD21, RAD51AP1, RALY, RAN, RANBP1, RBBP4, RBBP7, RFC1, RFC2, RFC3, RFC4, RHEB, RHNO1, RMI2, RNASEH2C, RPA2, RPA3, RPL39L, RPLP1, RRM1, RRM2, RTKN2, SAC3D1, SAE1, SAP30, SCARA3, SEPTIN10, SEPTIN7, SGO1, SGO2, SHCBP1, SIVA1, SIX1, SKA1, SKA2, SKA3, SLBP, SMC1A, SMC2, SMC3, SMC4, SMCHD1, SNRNP25, SNRNP40, SNRPB, SNRPD1, SNRPD3, SNRPE, SNRPG, SPAG5, SPC24, SPC25, SPDL1, SRSF10, SRSF2, SRSF3, SRSF7, SSRP1, STMN1, SUPT16H, SYNE2, TACC3, TCEAL7, TCF19, TIMELESS, TK1, TMEM106C, TMEM237, TMEM97, TMPO, TMSB15A, TOP2A, TPGS2, TPM2, TPM4, TPR, TPX2, TRA2B, TRIM59, TRIP13, TROAP, TTK, TUBA1B, TUBB, TUBB4B, TUBB6, TWIST1, TYMS, UBE2C, UBE2S, UBE2T, UHRF1, UQCC2, USP1, VRK1, WDHD1, WDR76, XPO1, XRCC2, XRCC5, YBX1, ZNF738, ZNF93, ZWINT

Column: 41467_2022_33623_MOESM4_ESM.xlsx-Cluster_11-Gene
Caption: The resulting D13 and D13 + 14 pooled replicate libraries resolved 19,956 and 15,85**2**  Supplementary Data 2
Genes (256): A2M, ACAT2, ACTA2, ACTB, ACTG1, ACTG2, ACTN1, ACTR3, AHNAK, AKAP12, ALDH1A2, ANXA1, ANXA2, ANXA6, AP2S1, APOC1, ARPC2, ARPC4, ARPC5, ATP2B1, B2M, BASP1, BBLN, BCL7C, BGN, BZW1, C11orf96, C12orf57, C1orf54, CALD1, CALM1, CAVIN3, CCDC102B, CCL2, CCN2, CD248, CD63, CD81, CDC42EP1, CDC42EP5, CFL1, CHST2, CLEC11A, CNN2, CNN3, COL1A1, COL3A1, COL4A1, COL4A2, COL6A1, COL6A2, COL6A3, COTL1, COXFA4L2, CPE, CRABP2, CRMP1, CSRP1, CTHRC1, CTSC, CYGB, DCLK1, DES, DKK1, DRAP1, EBF1, EDNRA, EGFR, EHD2, EIF4A1, EIF4EBP1, EIF5A, EMCN, EMILIN1, EMP2, EMP3, ENG, EPHX1, ERRFI1, ETS1, FABP5, FERMT2, FHL3, FILIP1L, FJX1, FKBP1A, FLNA, FOXS1, GBP1, GLIPR2, GNAI2, GPM6B, GSN, GUCY1B1, HES4, HEY1, HIC1, HNRNPAB, IER3, IFI16, IFI27L2, IFITM2, IFITM3, IGFBP3, INAFM1, INKA1, ISG15, ITGA4, ITGA5, KCNE4, KCNJ8, KCNQ2, KHDRBS3, KRT17, L1TD1, LAMA4, LARP6, LGALS1, LGALS3, LHFPL6, LIMA1, LIMD2, LITAF, LMNA, LOXL2, LRRC4C, LY6E, MAFB, MAGED2, MAP1B, MAP1LC3A, MAP4K4, MARCKS, MCAM, MEIS3, MEST, MGP, MLLT11, MMP9, MTCH1, MYADM, MYC, MYL12A, MYL9, MYLK, NDUFS5, NGFR, NHP2, NME1, NOTCH3, NPW, NR2F2, NREP, NRGN, NRP2, NTAN1, NUPR1, OLFML3, PCDH18, PCOLCE, PDE1A, PDGFRB, PDLIM1, PDS5B, PFN1, PFN2, PHLDA1, PHLDA2, PHLDA3, PLAC9, PLCL1, PLVAP, PMEPA1, POMP, PPIB, PRKG1, PRSS23, PRSS35, PSMA7, PTGIR, RAMP2, RAP1B, RASL12, RBM3, RGS5, RHOC, RNF24, ROCK2, RPL12, RPL22L1, RPL27, RPLP1, RPS18, RSU1, S100A11, SDC2, SELENOW, SEMA3A, SEMA5A, SEPTIN11, SEPTIN7, SEPTIN9, SERPINH1, SH2D3C, SH3BGRL3, SHC1, SHMT2, SLC25A6, SLC26A7, SLIT3, SMARCA5, SNAI2, SPARC, SPARCL1, SPON2, SRM, SSBP4, STMN2, STOM, SULF1, TAGLN, TAGLN2, TBX2, TCEAL7, TFPI, TGFB1, TGFB1I1, THY1, TIMP1, TIMP3, TLE1, TLN1, TMSB4X, TNC, TNFRSF1A, TPM1, TPM2, TPM3, TPM4, TSC22D4, TSHZ2, TSPAN5, TTYH1, TUBA1A, TUBA1B, TUBB6, VASN, VASP, VCAM1, VCAN, VCL, VIM, YBX1, YWHAB, ZEB2, ZYX

Column: 41467_2022_33623_MOESM4_ESM.xlsx-Cluster_12-Gene
Caption: The resulting D13 and D13 + 14 pooled replicate libraries resolved 19,956 and 15,85**2**  Supplementary Data 2
Genes (839): AASDH, ABHD14B, ACSL3, ACTN4, ACTR1B, ACYP2, ADAMTS9, ADD3, ADI1, ADIPOR1, ADRM1, AGRN, AIF1, AIF1L, AKT2, AKTIP, ALCAM, ALDH9A1, AMIGO2, ANAPC16, ANKRD12, ANKRD65, ANXA1, ANXA2, ANXA7, AOPEP, AP2M1, APLP1, APLP2, APRT, AQP3, AQP7, ARF1, ARGLU1, ARHGAP24, ARHGAP28, ARHGAP29, ARHGAP5, ARHGEF12, ARHGEF3, ARL2BP, ARL3, ARMCX3, ARMH4, ARPC5, ASMTL, ASS1, ATOX1, ATP1A1, ATP2C1, ATP5F1B, ATP5F1C, ATP5IF1, ATP6AP1, ATP6AP2, ATP6V0B, ATP6V0D1, ATP6V1G1, ATXN10, B3GAT3, B4GAT1, B9D1, BABAM2, BAD, BAG1, BAIAP2, BAZ2B, BBLN, BBX, BCAM, BCAR3, BEX2, BEX4, BGN, BMP7, BNIP3L, BSG, BST2, BTG3, C11orf58, C11orf71, C1GALT1C1, C5orf15, C8orf58, CA11, CALCOCO1, CALM2, CALR, CANX, CAPN2, CAPNS1, CAPRIN2, CAPZA2, CARD10, CAST, CBLB, CBX6, CCBE1, CCDC127, CCN2, CCNDBP1, CCNL2, CCPG1, CD151, CD164, CD200, CD2AP, CD46, CD59, CDC14A, CDC42EP1, CDC50A, CDIPT, CDK9, CDKN1B, CERS2, CETN3, CFAP45, CFL2, CFLAR, CGNL1, CHD7, CHI3L1, CIB1, CITED2, CLDN1, CLDN5, CLIC5, CLIP3, CLTB, CMBL, CMTM3, CMTM6, CMYA5, COA4, COA8, COL4A5, COMMD7, COMT, COPZ1, CORO2B, COX14, COX17, COX5B, CPEB4, CPXM1, CRB2, CRELD1, CRIM1, CRIP2, CRYAB, CSNK1A1, CSRP1, CST3, CTBP1, CTDSP1, CTDSPL, CTNNAL1, CTSD, CTSL, CTSZ, CTTN, CTTNBP2, CXADR, CXXC5, DACH1, DAG1, DAPL1, DAZAP2, DCAF8, DCBLD2, DCTD, DDN, DDR1, DDRGK1, DDX17, DEMA1, DKK3, DLC1, DMAP1, DNAJA1, DNAJB12, DNAJB2, DNAJB6, DNAJB9, DNAJC3, DOC2B, DRD4, DSC2, DSG2, DST, DSTN, DUSP14, DUSP23, DYNLRB1, DYNLT1, DYNLT3, EAPP, EBAG9, ECHDC2, ECM1, EFEMP1, EFEMP2, EFNB1, EFNB2, EI24, EID1, EIF3M, ELF2, ELOB, EMC10, EMC7, EMILIN2, EMP3, ENPEP, ENSA, EPB41L5, EPHX1, EVA1B, EZR, F2R, F3, FAM171A2, FAM3A, FAM50A, FAM89A, FAT1, FBXO21, FBXW5, FDXR, FERMT2, FGF1, FIS1, FKBP2, FNDC3B, FOLR1, FOXC1, FOXC2, FOXD1, FOXD2, FRAS1, FRMD1, FRMD3, FRS2, FRY, FSIP2, FUCA2, FYN, G0S2, GABARAPL2, GADD45A, GALNT10, GALNT2, GAS1, GAS6, GFRA3, GHITM, GINM1, GLUL, GMDS, GOLIM4, GPAA1, GPC3, GPC6, GPHN, GPR108, GPX3, GRHPR, GRN, GSN, GSTA4, GSTT2B, GTF2B, GTF3C1, GUCY1B1, GUSB, H2AC25, H2AC6, H2AJ, HACD2, HAGH, HDAC1, HERPUD1, HES4, HEXA, HINT2, HIPK2, HLA-A, HM13, HMGN3, HNRNPA2B1, HNRNPH2, HOXA7, HOXA9, HOXD1, HSBP1L1, HSP90AA1, HSP90B1, HSPA12A, HSPA1A, HSPA5, HTRA1, IAH1, ID3, ID4, IFITM3, IFNAR1, IGF2BP2, IGFBP2, IGFBP4, IGFBP7, IL13RA1, IL18, IL1R1, IL6R, ILK, IMPDH1, INF2, IQGAP2, ITFG1, ITGA3, ITGA6, ITGB1, ITGB8, ITIH5, ITM2B, JKAMP, JMJD8, JTB, JUP, KAZN, KCNH2, KIAA0232, KIRREL1, KIRREL2, KLK6, KLRB1, KRCC1, KRT19, KTN1, KYAT1, LAMA5, LAMB2, LAMP1, LAMP2, LAPTM4B, LBH, LEFTY1, LENG8, LEPROT, LGALS3BP, LGALS8, LIMK2, LITAF, LMNA, LMX1B, LOXL1, LRFN4, LRP10, LRRC41, LRRC4C, LRRC8A, LRRFIP1, LRRN2, LSR, LTBP4, LUC7L3, LY6E, LZTS2, MAFB, MAGED2, MAGI2, MAPK3, MARCHF3, MAT2A, MAZ, MBD2, MCC, MCUB, MED4, MFGE8, MGAT4B, MGAT5, MGST1, MKRN2, MLF2, MLXIP, MME, MMP23B, MRC2, MRGPRF, MRPL57, MRPS7, MSI2, MSMO1, MTDH, MTRES1, MTX2, MVB12A, MXD4, MXRA7, MXRA8, MYCN, MYH9, MYL12B, MYL6, MYL9, MYLK, MYO1C, MYO1E, MYO5C, MYOZ1, NAA20, NAGLU, NAPA, NCOR2, NCSTN, NDFIP1, NDN, NDRG1, NDRG2, NDUFA1, NDUFA13, NDUFA2, NDUFAF3, NDUFB2, NDUFC1, NDUFC2, NDUFV2, NDUFV3, NEBL, NECAB1, NECTIN2, NES, NFE2L1, NFE2L3, NHERF1, NHERF2, NIPSNAP3A, NLK, NLRP1, NME3, NMRK1, NOL3, NPAS3, NPHS1, NPHS2, NPNT, NPR1, NPTN, NPW, NR2F1, NR2F2, NRGN, NRIP2, NRP2, NSMCE1, NT5C, NTNG1, NTRK2, NUCB1, OAZ1, OBSL1, OCIAD1, ORC4, ORMDL1, OSTF1, P3H2, P4HTM, PABPN1, PAK1, PALLD, PALS1, PAPPA, PAQR7, PARD3B, PARD6G, PARP3, PARVA, PAWR, PAXX, PBX2, PC, PCBD1, PCMT1, PCMTD1, PCMTD2, PCYOX1, PDE4DIP, PDE6B, PDHB, PDIA3, PDLIM1, PDLIM2, PDLIM5, PDLIM7, PDPN, PEA15, PGAM1, PGK1, PGLS, PGRMC1, PHACTR4, PHF10, PIGP, PIGT, PKM, PLA2R1, PLAC1, PLCE1, PLCG2, PLD3, PLEKHA5, PLEKHB1, PLOD2, PLTP, PLXNB2, PNKD, PNMA1, PODXL, POLA2, PON2, PPCS, PPP1CA, PPP1CB, PPP1R16A, PPP1R9A, PRDX5, PRDX6, PRKAR1A, PRMT6, PRNP, PRODH2, PRUNE2, PSAP, PSMA4, PSMB1, PSMB6, PSMC2, PSMC4, PSMC5, PSMD1, PSMD3, PSMD6, PSMD8, PSME1, PSMG4, PTBP3, PTGER4, PTH1R, PTOV1, PTPRD, PTPRO, PTPRQ, PTS, PUF60, QPRT, RAB11B, RAB11FIP1, RAB14, RAB18, RAB21, RAB2A, RAB3IL1, RAB6B, RAB7A, RABGAP1L, RAD23A, RAD23B, RAPGEF3, RASL11A, RASSF7, RASSF8, RBFOX1, RBM38, RBM39, RBM42, RBM7, RBMS1, RBPMS, RCN2, RDX, REEP5, RETREG1, RFC1, RFLNB, RGN, RHBDD2, RHEB, RIPOR1, RNASEH2C, RNF13, RNH1, ROBO2, RPH3AL, RPL36AL, RPN2, RPTOR, RRAS, RSRP1, RTL8A, RTN3, RTN4, S100A13, S100A4, S100A6, SAMD11, SARAF, SAT1, SBDS, SBSPON, SCAND1, SDC2, SDF4, SDHA, SDHD, SEC11C, SEC14L1, SEC62, SEL1L, SELENOF, SELENOP, SELENOT, SEMA3B, SEMA4G, SEPTIN11, SERF2, SERINC1, SERINC3, SERINC5, SERPINB9, SERPIND1, SFXN2, SGCE, SGK1, SH3BGRL2, SH3BP5, SH3GLB2, SH3RF1, SHISA2, SIL1, SKIL, SKP1, SLC16A1, SLC16A10, SLC25A4, SLC35H1, SLC37A4, SLC38A10, SLC39A10, SLC3A2, SLC48A1, SLC6A6, SLC7A8, SLC9D1, SMAD6, SMCO4, SMDT1, SMIM19, SMTNL2, SNCA, SNRPG, SNRPN, SNX17, SNX6, SOD1, SON, SOST, SPARC, SPATS2L, SPINT2, SPNS1, SPOCK2, SPON2, SPPL2A, SPTAN1, SQOR, SQSTM1, SRGAP1, SRSF5, SRSF8, SSB, ST3GAL1, ST3GAL6, ST6GALNAC3, STON1, STON2, STT3B, STX7, STXBP2, SUCO, SYNGR2, SYNPO, SYPL1, SYTL1, SYTL4, TADA3, TAF3, TAGLN2, TANC1, TAPBP, TAX1BP1, TBCA, TBXAS1, TCEAL2, TCEAL3, TCF21, TCF25, TCTN1, TEAD3, TESC, TEX264, TFF3, TFG, TGFB1, TGFBR3, THSD7A, TIMM17B, TIMM8B, TIMP1, TJP1, TM2D1, TM4SF1, TM7SF2, TM9SF2, TMBIM4, TMBIM6, TMCC3, TMCO1, TMED4, TMED9, TMEM106B, TMEM115, TMEM132A, TMEM150C, TMEM178A, TMEM179B, TMEM18, TMEM205, TMEM259, TMEM266, TMEM40, TMEM50A, TMEM59, TMEM80, TMEM9B, TMSB4X, TNFRSF1A, TNNI1, TNNT2, TNS2, TPPP3, TRAM1, TRAM2, TRAPPC4, TRIB2, TRIM17, TRIM54, TRIM8, TRIOBP, TSC22D3, TSG101, TSLIG3A, TSPAN2, TSPAN3, TSPAN31, TSPAN4, TSPAN5, TSPAN6, TSPAN8, TSPYL1, TST, TSTD1, TTC14, TUBB2A, TUBB4B, TULP4, TUSC1, TXNIP, TXNRD2, TYRO3, UACA, UBB, UBE2M, UBL5, UBL7, UBXN4, UBXN6, UFD1, UNC119, UNC50, UNC5D, UQCR10, UQCR11, UQCRFS1, UROS, VAMP2, VAMP3, VAMP5, VAMP8, VAPA, VASN, VCP, VDAC2, VEGFA, VGLL4, VPS26A, VPS28, VPS37A, VSIG8, VWA1, WASF2, WASHC1, WASL, WDR13, WT1, XKR4, YBX3, YIPF3, YIPF4, YIPF6, YPEL3, YPEL5, YWHAB, YWHAE, YWHAZ, YY1, ZBTB10, ZBTB20, ZBTB7C, ZDHHC12, ZDHHC6, ZFP36L2, ZFTRAF1, ZNF503, ZNF524, ZNF608, ZNRF3, ZYX
